Source: Rummagene, which extracts columns of genes from supplementary tables. Genes are given as human symbols even where the study used another organism, and not in the table's order.

Genes (173): AHCTF1 AR ARHGAP24 ARID3B ARID5B ARNT ATF2 ATF3 ATF4 BACH1 BARX2 BATF BATF3 BHLHE40 BMAL1 CDC5L CDX1 CDX2 CEBPZ CLOCK CREB1 CRX CTCF CTCFL CUX1 E2F1 E2F4 E2F5 EBF1 EGR1 EGR2 ELF2 ELF5 EPAS1 ESR1 ESR2 ETS1 ETS2 ETV5 FOXC1 FOXD3 FOXK2 FOXN3 FOXO1 FOXO3 FOXO4 FOXO6 FOXP1 FOXP3 FUBP1 GATA2 GATA3 GATA4 GATA6 GATAD2A GFI1B GLI1 GLIS3 GRHL2 HIF1A HMBOX1 HOXA2 HOXB13 HOXB8 HOXB9 HOXD9 HSF1 IRF1 IRF4 IRF6 IRF8 KLF13 KLF4 KLF5 KLF8 LMO2 LYL1 MAFG MAZ MED1 MEIS1 MTA1 MYC NANOG NFATC3 NFE2L3 NFIA NFIB NFIC NFIL3 NFIX NFYA NKX2-1 NPAS4 NR0B2 NR1H4 NR1I2 NR2E3 NR3C1 NR3C2 NR5A2 ONECUT1 OTX2 PAX4 PAX8 PBX1 PKNOX1 PRDM14 PREB PROX1 RBPJ RFX1 RFX6 RUNX1 RUNX2 RUNX3 RXRA SALL1 SALL2 SF1 SMAD1 SMAD3 SMAD5 SMARCA5 SOCS2 SOX17 SOX2 SOX4 SOX9 SP1 SP2 SP3 SPIB SREBF1 SRF STAT1 STAT3 STAT5A STAT5B STAT6 TAF7L TAL1 TBP TBX20 TBX21 TCF3 TCF4 TEAD1 TFAM TFCP2L1 TFE3 THRB TWIST1 UBP1 USF1 USF2 VDR VSX2 WT1 XBP1 YBX1 ZBED6 ZBTB14 ZBTB16 ZBTB24 ZEB1 ZFHX3 ZFX ZNF217 ZNF263 ZNF521 ZNF746 ZNF750
Column: mmc1.xlsx-S8_TF_Enrichment-Table_S8_Summary_of_transcription_factors_TF_whose_gene_targets_are_enriched_in_our_data
Caption: Supplemental Tables S1–S8

Paper: PMC9358460
